Gene lists read by software from the paper's tables and supplementary files (Rummagene). Names were converted to human gene symbols, whatever the organism studied; row order is not kept.

Genes (13): HEY2 GATA3 TBX3 RFX6 ISX ID1 ISL1 SALL1 FOXP2 ID2 MEIS2 MSX2 LMO7
Column: v1.xml-Table_1-Gene

Paper: PMC3580854
